Gene lists read by software from the paper's tables and supplementary files (Rummagene). Names were converted to human gene symbols, whatever the organism studied; row order is not kept.

Genes (7): ATP10B, EYS, MACF1, PIK3CA, SYNE1, TP53, USH2A
Column: 41523_2017_Article_51.nxml--Somatic_gene
Caption: cancer cohort to retain 8598 germline variants with CADD C-score ≥20, corresponding to the **1**  Significant associations between germline variants and somatic mutations detected in the TCGA breast cancer data at a false discovery rate ≤12%GenePALB2TLR1ISXNOP56MMP27MPDZSREBF2OBP2ASMARCAL1ULK4

Genes (10): ISX, MMP27, MPDZ, NOP56, OBP2A, PALB2, SMARCAL1, SREBF2, TLR1, ULK4
Column: 41523_2017_Article_51.nxml--Two-sided_Fisher_exact_test

Paper: PMC5700137
